Paper: PMC3155567 (part 2 of 2)
Source: Rummagene, which extracts columns of genes from supplementary tables. Genes are given as human symbols even where the study used another organism, and not in the table's order.

Column: pone.0023506.s006.xls-Table_S2C-Unnamed_2
Genes (18): ZNF671, ZNF329, ZNF28, ZNF766, ZNF563, ZNF549, ZNF566, ZNF562, ZNF160, ZNF544, ZNF229, ZNF682, ZNF432, ZNF829, PEG3, ZNF8, ZNF441, ZNF382

Column: pone.0023506.s006.xls-Table_S2D-Unnamed_2
Genes (156): BBX, KAT6B, ZNF549, MYCN, GABPA, KMT2E, MLLT6, PBX1, EDA, RSF1, ZNF8, TRAPPC2, HIP1, HOXB3, ASH1L, SCML4, HDGF, SAFB2, ZNF770, RBAK, BMP2, KDM4A, SUPT16H, RYBP, MXD4, ZNF135, ATF7IP2, NFIX, ZBTB44, AKAP17A, ETV6, CREBBP, RUNX1T1, RFC1, ZFP90, ZNF696, ZNF654, EMSY, RORA, HOXD11, TGFBR3, TAF7L, SOX6, PSRC1, ZNF28, ZNF148, ONECUT2, TCF7L1, ASXL3, KHDRBS1, TBL1XR1, JUN, ERC1, ZBTB41, ZNF829, MNT, CITED2, ZNF766, PURA, SETD2, MEF2A, SAFB, STAT2, ZNF207, NFIA, MGA, IKZF2, FOXN2, IGF1, ZNF644, HDAC9, KDM5B, PHTF2, PLA2G1B, KRAS, TAF3, PGR, GMCL2, EP300, GRHL1, YBX2, ATRX, RFX7, TULP4, NR2F2, FOSL1, ARHGAP35, ZNF652, ARID4A, SMARCC1, ZNF800, SP4, ZNF682, THRAP3, ZNF329, NCOA3, ETV1, IRX3, HLTF, E2F5, CDCA7L, TBL1Y, ZNF22, PPARA, NPAT, ASCL1, PEG3, REST, KLF6, PAXBP1, KLF13, ZBTB40, ZNF566, MIER1, ZFX, TLE2, ZBTB38, GTF2A1, CREB5, ZNF382, DMTF1, HNF4A, RUNX1, PHF6, KMT2A, BDP1, NR2C2, CCNK, ZEB1, ZNF544, CRTC3, ATAD2, ZNF563, KDM5C, BPTF, PA2G4, TLR3, FST, ATF7IP, ONECUT1, MED1, LHX2, ZFPM2, CUX2, RBFOX2, PPM1A, KMT2C, VGLL4, KDM4C, CREBRF, JMJD1C, ZFY, GABPB2, ZNF74, FOXO1, PHTF1

Column: pone.0023506.s006.xls-Table_S2E-Unnamed_2
Genes (45): KAT6B, RSF1, KDM5D, EMSY, SAFB, H4C4, KMT2C, KDM4C, TCF7L1, ARID4A, KDM6A, SETD2, KDM4A, MPHOSPH8, ASH1L, HDAC9, RFC1, DOT1L, NIPBL, SMARCC1, BPTF, KDM8, SUPT16H, ESPL1, UTY, JMJD1C, SOX6, EP300, H4C3, KDM5B, NCOA3, CABIN1, KMT2A, CREBBP, HLTF, TBL1XR1, HP1BP3, H4C2, H4C13, KDM5C, SMG6, SMC1A, H4C11, MACROH2A2, KMT2E

Column: pone.0023506.s006.xls-Table_S2F-Unnamed_2
Genes (80): DGAT2, ALDH5A1, FGF7, LIPC, RAB3A, DOCK7, SPTLC2, PSRC1, DGAT1, HPR, GPC6, PLA2G1B, MTMR9, ABCA1, INSIG1, LPGAT1, GPAT2, AGPAT5, UGT2B17, SQLE, CYP17A1, APOA4, CYP3A4, NF2, SPNS1, PLA1A, SORL1, ATP11A, CPT2, PCYOX1, PNPLA3, CNTFR, ACBD5, RAB14, PBX1, HNF4A, GPAM, SNCA, APOC4, STS, IGF1, RAB3B, PHYH, CRPPA, GFRA1, NR2F2, HADHA, PNPLA4, P2RX7, CYP7A1, UCP3, ADH7, APOA5, ANGPTL4, FDFT1, CYP1A2, ATP11B, UGT2B15, LPP, ACSM5, DIRAS3, SMG1, ALDH9A1, RAB29, ABCB1, IGF2, ACER1, CNTN3, QKI, LDLR, PPARA, PTPN11, BCO2, ENPP2, CYP3A5, PIK3CA, AKR1B10, GFRA2, PGR, PI4K2A

Column: pone.0023506.s006.xls-Table_S2G-Unnamed_2
Genes (183): CSTA, MYH10, CTNNA3, DAPK2, MBNL1, FKBP1B, LIMS1, ZBTB38, DUSP10, CHRM2, HPS5, GFRA2, APOA5, PBX1, RIF1, ASPH, GRHL1, AGGF1, IGF1, AQP6, PHTF2, CNTNAP2, NOS1, TUBE1, GHR, MTHFD1L, ZNF652, ZDHHC14, FYB1, PEBP4, SLC2A13, BMPR2, FDFT1, ADD1, CGNL1, SLC23A2, ACKR3, ANGPTL4, COL15A1, ZNF148, YWHAE, MRPS6, NRXN1, SCN9A, GPC6, SGCB, COA8, KDM4C, CCSAP, ANK1, GABRB3, RSRC1, P2RY1, TSGA10, SYNPO2, GFRA1, ERVW-1, ABHD17C, PPP3CA, MTUS2, PSRC1, BRD3, PTPRE, MEF2A, TET2, GUCY1A1, RET, AGPAT5, CBL, XYLB, PPFIBP1, FGB, CEP85L, ST6GAL2, MYH11, ZFPM2, CD59, DGAT2, MAST4, RBM47, APCS, CYP3A5, CYP1A2, CDK14, INSIG1, MTPN, TMTC1, SNAP25, MAGI3, SOX6, FOXO1, BBX, DMTF1, SETD5, PDPK1, KL, VWDE, FAF2, LIPC, SNCA, FOSL1, PAPPA2, DGAT1, IL22RA1, ETV6, PPP1R9A, IQGAP2, MOB3B, ZFC3H1, DLG2, MYLK, VPS50, SMG6, NEBL, ANK3, PRKG1, SLC25A37, GMDS, CLIP1, MAP3K20, IQCH, CNTN3, CUX2, ABCA1, COQ6, ATG3, KLF6, ZNRF3, JUN, EFCAB14, EP300, PPP1R12B, WTAP, PPARA, BMPR1B, IGF2, RASSF8, GPAM, EVC2, CYP7A1, KCNK3, ALDH5A1, VAT1L, HIP1, CLMN, VCAN, CHRM3, CCND1, LRP6, PTPN11, HYDIN, TACC2, NFIA, CNDP1, SSTR1, ITSN2, BPTF, P2RX7, TRIM14, AMOTL1, STK4, PLD5, SPATA13, RORA, TPM1, DZANK1, EPHB1, TNS1, PARD3B, GSN, FGF7, HDAC9, LDLR, PDE11A, DST, TULP4, GNA14, RTTN, KIAA0319L, CLDN1, SP4, DPP6, CREB5

Column: pone.0023506.s006.xls-Table_S2H-Unnamed_2
Genes (38): CYP27B1, CYP7A1, CYP3A5, ALDH9A1, UGT2B15, GPX3, GNPNAT1, NOS1, GPX2, ALB, UGT2A3, CYP17A1, RALBP1, ABCA1, ALDH5A1, CYP3A4, SLCO1A2, CROT, PKD2, UGT2B17, HNF4A, SHBG, PPARA, CYP1A2, GSTCD, ZBED1, PRKAB2, ARSD, SLC28A2, ARSL, ABCB1, STS, ALDH1L1, GSTM3, PPP1R9A, CYP4X1, ADH7, FMO2

Column: pone.0023506.s007.xls-Table_S3C-Table_S3C_-_1_013_Sex-biased_genes_with_DAVID_IDs_used_for_DAVID_analysis_shown_in_Tables_S3A_and_S3B
Caption: sexual reproduction (Figure S3B). Further details of the enriched functional clusters are provided in **Table S3A**  (A) functional clusters enriched (enrichment score >1.5) for sex-biased genes. (B) 57 lipid-associated functional terms and 81 lipid-associated genes.(XLS)  Click here for additional data file
Genes (938): CMYA5, IL36G, TFF1, ZNF704, PLEKHA2, RANBP17, GPR82, CYP4X1, CNTNAP2, LDLR, IKZF2, SAMD9, PRAMEF14, ZNF563, MANEA, PPM1A, DDX24, NEURL3, OFD1, HLTF, FGD4, LONP2, ZNF566, NME5, NXF3, P2RY8, PBX1, THSD7A, TNFRSF10A, HDGF, ORC4, PRR14L, ANOS1, LHX2, DLG2, MEIG1, DNAH6, MPP7, GNB5, TRIM36, ALDH5A1, HSPA4L, RIBC1, PEG3, OXR1, FKBP1B, FCHO2, FOXO1, RAB29, SOSTDC1, ENOX2, KIAA1549, MIA2, FMO2, ASCL1, TRIM2, ZNF654, ART4, LRRC19, RALGAPA1, TNMD, APCS, C5orf24, CLDN1, E2F5, RET, ADCYAP1, SUCNR1, PCDHA10, MICAL3, ZFX, CHRM2, GJB2, CNTLN, CPT2, PHTF1, H4C4, APOA5, CBL, GIGYF2, QKI, CNTN3, ZBED1, FOSL1, ACER1, ARSL, GLG1, SUPT16H, TIMM23, CCNK, CDCA7L, TRIM55, EVI5, P2RY1, MTRFR, EIF2AK2, GOLGA3, IGSF10, LRP6, DGAT1, DHTKD1, WTAP, PPP1R9A, ZNRF3, TPM4, PI4K2A, BMP2, SRSF3, BTBD8, NOS1, TUBE1, FIGN, SEC24B, GAPVD1, ATRX, RGS12, PCDHGA3, H4C13, GNPTAB, CMBL, KDM4C, ANKRD17, ZFPM2, STK4, DZANK1, NFIA, PPARA, CCDC171, CPED1, RFPL2, CLMN, FNBP1L, PIK3CA, VCAN, MBNL3, DIRAS3, LPP, IFNA21, IQGAP2, TACC1, FGA, ZNF329, ANKRD12, SQLE, SIK3, RFC1, RYBP, TMEM97, TGFBR3, TTC3, USP2, CSTB, ZMAT1, DST, SYNCRIP, PPFIBP1, EHBP1L1, PEBP4, ZNF74, KIAA0319L, EML4, SLC25A36, TMEM106A, THAP5, VCX2, MACROD2, RBM5, FBXO9, MAB21L4, POPDC2, NR2F2, SCML4, CADM2, CCDC174, TGDS, RALGAPA2, MPHOSPH8, ZNF770, TMEM17, TMTC1, FANCM, TECTA, CCDC34, PPP6R3, CEP152, PNMA6A, SCAF11, ERC1, ITPRID2, TRIB2, ATAD2, KHDRBS1, PRKG1, CGN, CLEC1A, ZNF549, DCAF5, GPAM, COL15A1, PPM1E, ERCC6L2, EDEM1, BAGE5, DNAJC22, SETD2, TBC1D23, RIF1, PDE11A, NOCT, PLD5, KLF13, CHRM3, SHC4, ZNF544, NEB, GABPB2, GET4, CYP1A2, IL1RAPL1, GRHL1, NKTR, BMPR2, MAGI3, STAG2, SYNJ2BP, RASA2, CABIN1, RPS4Y1, HMOX2, RAB11FIP1, SPATA1, CD59, ALPK2, ARMH4, SNRK, LSM11, TRIM14, BLOC1S6, SLC25A37, UTP14A, ULK4, EPB41L1, SMG6, SRRM1, PTPN11, HNRNPH1, ADH7, GNA14, PPM1K, SLC16A14, MAST4, PAPPA2, PYROXD2, FKBP14, PHF6, TNS1, RAD23A, INSIG1, ATP1B2, ZNF829, GFRA2, CES4A, DYRK2, SPATA18, C1orf105, USP9Y, RSF1, LRRCC1, DNAAF9, MYLK, TAS2R43, CHMP1B, RBM47, SPIN1, HP1BP3, RFPL1, SORL1, DPYSL2, RIT1, KLHL20, ABCA1, PGAP4, IPO9, BORCS7, AKR1B10, ADGRD1, UBR1, UCP3, SLF2, MNT, ARHGEF4, MICAL2, KDM8, ONECUT2, TENT4B, DDX3Y, ZNF22, ANKRD11, SLC24A4, PIK3R3, IRX3, GABPA, TSGA10, NBPF9, XAF1, TUT7, FYB1, SORD, ZYG11B, OOEP, ST6GAL2, TCAF1, YBX2, DGAT2, SULF2, HOXD11, SMARCC1, PRG2, SPATA13, RAB3A, COQ6, KPNA3, FGB, FOXN2, MAP3K20, RESF1, FAM227B, PANX2, TACC2, HNF4A, COL4A5, NDST3, DPY19L3, UBE2H, CCND1, GBP4, TMEM217, KDM4A, CUX2, NF2, FAF2, AKAP17A, EFCAB14, TFF2, KMT2A, VSIG2, SNCA, NEK1, CYTH2, MARVELD2, BCO2, CNKSR3, PPP4R2, TBC1D2B, EMC1, GOLGA2, PRRC2C, YTHDC2, HSBP1L1, ANKRD50, MAP7D3, SYCE1, INTU, APOC4, EVC, JMJD1C, CRPPA, HIP1, TSLIG3A, CTNNA3, H4C11, PFN2, JUN, SLC35E1, DCAF7, RRAGD, MLEC, CSNK1G1, NEDD9, TMEM140, ANKRD36, UGT2B15, LIMS1, AGGF1, TTC28, SYNPO2, SP4, STRN, CCDC40, FBXO32, AEN, ZNF135, IDO2, GATD3, PCDHGB1, RAB11FIP2, DOT1L, PLA2G1B, PTH2R, GGTLC2, LMTK1, MIGA1, CGNL1, PFDN1, KCNK3, CYP7A1, SYNE2, YWHAE, GPR180, MTPN, ABCA5, GHR, BPY2, PUM1, GJD4, DIPK2A, KMT2C, ZNF800, PFN4, UTY, INA, FAM161A, ALCAM, SLC23A3, SLC5A12, ERVW-1, RHOBTB1, VAT1L, SMG1, ZNF148, CDH15, BRD3, HSPA4, AMOTL1, ZNF696, COL14A1, SPESP1, ZEB1, DNAJC3, DAZL, SLC35E3, SLC60A2, TTC39C, SLC3A1, TGOLN2, ATF7IP, CMTM4, REST, MTUS2, ATP11A, TTLL7, WAC, SLF1, ABCB1, AJUBA, HERC2, VIL1, ANK3, RHOU, TNR, ASXL3, PRKD3, RBM25, DMTF1, SLCO1A2, ACSM5, RUFY2, BDP1, ZNF766, CCSAP, TPM1, ARHGAP35, SAFB, SLC2A13, MORC1, DSEL, ANGPTL1, MOB3B, RUNX1, H4C3, COX6A2, CYP3A5, GPAT2, AHCTF1, PARD3B, ZFC3H1, LTBP3, MARVELD3, TULP4, SLC30A4, PGR, ANKRD36B, ACKR3, CELF6, KL, ZBED3, DUT, PWWP3B, FDFT1, THRAP3, MXD4, ALKBH8, ILRUN, CEP85L, BCL2L11, CRACR2A, PLA1A, DUSP8, RALBP1, MAP3K2, CYP3A4, ATG3, ZNF652, PPP3CA, CD99, UPF3A, SLC23A2, ETNPPL, NIPSNAP1, NLGN4Y, CXXC5, FYB2, EPHB1, ASPM, IRF2BPL, MYH11, MYRFL, WNT11, VSTM2L, MIB1, CYB561, NEURL1, VWDE, KLF6, ANKRD18A, NOL6, TMEM150C, LRRC8B, RPS4Y2, FBXO21, CFAP44, LPGAT1, GDAP1, PSG4, CCDC88A, BMPR1B, CREB5, CARD6, DNAJB12, PTPRE, IGF1, SAV1, SGCB, LRCH1, PZP, MRPS6, TRAM2, BLMH, NFIX, IL22RA1, KANK4, SACK1F, ZNF8, IFIT1, TANC2, KLHL24, STAT2, SETD5, PANK3, CEP68, ALDOC, LIPC, MYOM1, CYP17A1, GGT1, TMEM74, WDFY3, PURA, TRIM52, MTMR9, ANK1, SCLY, EVC2, IVD, LRRTM4, COL4A4, RFLNB, TIMM8A, SNX19, ENPP2, HADHA, HYDIN, DDX3X, CXXC4, XYLB, LGALS1, GPCPD1, DNAAF11, MYO5A, REEP6, HPS5, SNAP25, NEBL, GUCY1A1, GPN3, CITED2, ITPRIPL2, ATF7IP2, OPHN1, FAM117B, SKIC3, CREBRF, MBL2, CDHR2, ESPL1, PHTF2, HENMT1, KANK2, MGA, MOSPD2, PALS1, ZFP90, FAM222A, NBPF15, GGTLC1, HNRNPUL2, CDC14B, NIPAL2, MAST1, IGF2, RHOBTB3, POP1, SIGLEC11, EHBP1, ZBTB41, CREBBP, PACS1, SRI, ARHGAP29, PKN2, CXorf38, ARID4A, CNTFR, SESN3, COX18, LAMB3, ZNF207, ATP11B, DAZ4, KDM5C, KCTD9, CEP97, CNIH3, CSPP1, SCN9A, FGF7, PAXBP1, ZC3H18, DDX27, ZRSR2, VWCE, ALDH9A1, SLC26A2, UBE2W, SEPTIN7, TMT1A, COA8, TMTC3, TLE2, UACA, MTG2, CPE, CDC14C, MIS18BP1, EP300, APOA4, PA2G4, RUNX1T1, TRIP11, KDM5B, ONECUT1, TAOK1, CCDC137, ASH1L, NUCKS1, ZNF382, TNFAIP2, PLEKHM3, TSPAN13, PGRMC1, SUSD3, PTPRC, TXLNG, SZRD1, ASPH, TRAPPC2, NEIL2, SMC1A, CPD, ZNF682, SUSD4, DDX43, DPP6, LRRC58, GFUS, NRXN1, MPDZ, SLC31A1, ZBTB38, OTUD4, SSTR1, MATCAP2, NPAT, H6PD, FRMD3, STX18, KDM6A, GSN, ICA1L, ARSD, CSTA, ANKIB1, POGLUT1, CAMK2N1, HOXB3, RTTN, DZIP3, MED1, CCDC57, MLLT6, C5orf58, EIF1AX, LARP1, PPP1R12A, CNDP1, SLC49A3, RBAK, POLD3, TUFT1, ABCA13, WNK4, SYDE2, KDM5D, CEP89, TSPAN5, ETV6, NID1, ZBTB44, RBM24, RAB3B, UTP23, RWDD2A, PUDP, IQSEC3, TMSB4Y, DOK5, ADAMTSL3, UGT2A3, PHYH, CDK14, EDA, KAT6B, GMCL2, USP36, PLEK2, NCOA3, FMR1, ZBTB40, BRI3BP, MACROH2A2, RAD54L2, SRP72, PPP1R12B, LAMA3, AGMAT, KPNA6, TAF3, CPEB4, RORA, CCND3, PNPLA4, SPTLC2, TLR3, AGPAT5, P2RX7, PPP6R2, CEP290, NCKAP5, SPP2, BOD1L1, AP4E1, PRSS12, TCF7L1, RPS4X, MAP4K5, GJB1, DPYS, GTF2A1, MYCN, KCNK12, PABPC1, DOCK7, TMOD1, PFKFB3, VPS50, TET2, MEF2A, TOM1L2, CYLD, TBL1Y, MAP9, TAF7L, ZNF385B, WDR31, CRTC3, ITSN2, ZDHHC14, DUSP10, HPR, MYEOV, CRYBG3, RAB14, RBFOX2, ANGPTL4, SPIRE1, MAPK4, CCDC38, FST, PGM3, TLN2, TAS2R19, PPP4R4, KIF3A, PCYOX1, DCPS, SLC38A2, NR2C2, SLC35G2, ITSN1, MRO, NIPBL, GABRB3, ETV1, SPATA9, ZFY, FAM193A, ABHD17C, KLHL17, GYG2, MTHFD1L, KRAS, RTN2, EIF2S1, GALK1, SPNS1, CLEC12A, MBNL1, RSRC1, DAZ2, MIER1, NOL8, CHM, ZNF28, FRMD7, IQCH, MAPDA, GMDS, BLTP1, MYH10, EIF1AY, SOX6, USP35, CDC40, HDAC9, OTUD3, VGLL4, TK2, HACD2, ZNF644, ADD1, IDNK, CYBRD1, KCTD7, IL3RA, BPTF, FAM135A, ACSS3, APPL1, BBX, CYCS, KLHL3, PPP2R1B, GCC2, SCRN1, GSTCD, GPX3, SAFB2, FNIP1, SLC25A12, EFHC1, PLCXD1, SLC2A12, UGT2B17, SLX4IP, CSRP2, PSRC1, SF3B1, RASL11B, MPLKIP, RFX7, STS, WASHC4, ACBD5, RASSF8, LRP4, PNPLA3, GPC6, APLF, PDPK1, TBL1XR1, ARL13B, TSPAN8, SEL1L, PCDH20, PCDHB14, DAPK2, GPX2, TMX4, CLIP1, KLHL23, AQP6, RPL9, EMSY, PCP4L1, PKD2, GFRA1, H4C2, KMT2E
